Paper: PMC4515826
Source: Rummagene, which extracts columns of genes from supplementary tables. Genes are given as human symbols even where the study used another organism, and not in the table's order.

Column: srep12566-s4.xlsx-large-Gene_1
Caption: Supplementary Information
Genes (96): ABCA12, ABCA13, ADAM29, ADGRV1, AKAP9, AMER1, ANK2, ANK3, APOB, ATM, ATP10A, BLTP1, BRCA2, CACNA1E, CARD11, CDH1, COL11A1, COL12A1, COL6A3, COL6A6, CREBBP, CSMD1, CSMD2, CSMD3, CTNNB1, CUBN, DCHS2, DMD, DNAH10, DNAH11, DNAH2, DNAH3, DNAH5, DNAH8, DNAH9, DST, EGFR, EP300, EP400, EPHA3, ERBB4, FAT2, FAT3, FAT4, FBN2, FREM2, HERC2, HMCN1, HUWE1, HYDIN, KDM5A, KMT2C, KRAS, LIG1, LRP2, LRRK2, MACF1, MDN1, MGAM, MLH1, MUC16, MUC17, MUC2, MUC4, MUC5AC, NALCN, NBEA, NEB, NEFH, NF1, NF2, OBSCN, OR6C76, PKHD1, PRKDC, PTCH1, PTEN, RB1, RELN, RP1L1, RYR1, RYR2, RYR3, SACS, SDK1, SYNE1, TAF1L, TEN1, TP53, TRRAP, USH2A, VHL, VPS13B, XIRP2, ZFHX4, ZNF717

Column: srep12566-s4.xlsx-large-Gene_2
Caption: Supplementary Information
Genes (98): ABCA12, ABCA13, ADAM29, ADGRV1, AKAP9, AMER1, ANK2, ANK3, APC, APOB, ATM, BLTP1, BRAF, BRCA2, CACNA1E, CARD11, CDH1, COL11A1, COL12A1, COL6A3, COL6A6, CREBBP, CSMD1, CSMD2, CSMD3, CTNNB1, CUBN, DCHS2, DMD, DNAH10, DNAH11, DNAH2, DNAH3, DNAH5, DNAH8, DNAH9, DST, EGFR, EP300, EP400, EPHA3, ERBB4, FAT2, FAT3, FAT4, FBN2, FLG, FMN2, FREM2, HERC2, HMCN1, HUWE1, HYDIN, KDM5A, KIT, KMT2C, KRAS, LAMA1, LIG1, LRP1B, MACF1, MDN1, MGAM, MUC16, MUC17, MUC2, MUC4, MUC5AC, NALCN, NBEA, NEB, NEFH, NF1, OBSCN, PKHD1, PRKDC, PTCH1, PTEN, RB1, RELN, RP1L1, RYR1, RYR2, RYR3, SACS, SDK1, SYNE1, TAF1L, TEN1, TP53, TRRAP, TTN, USH2A, VHL, VPS13B, XIRP2, ZFHX4, ZNF717

Column: srep12566-s4.xlsx-lung-Gene_1
Caption: Supplementary Information
Genes (88): ABCA13, ADAMTS12, ADGRB3, ADGRG4, ADGRL3, AHNAK2, ANK2, ASTN1, BRINP3, CACNA1E, CDH10, CDH9, CNTNAP2, CNTNAP5, COL11A1, COL22A1, CSMD1, CSMD2, CSMD3, CUBN, DMD, DNAH11, DNAH5, DNAH7, DNAH8, DNAH9, DST, EGFR, ERICH3, FAT3, FAT4, FBN2, FLG, FLG2, FMN2, HCN1, HMCN1, HRNR, KMT2C, KRAS, LAMA2, LRP2, LRRC7, MGAM, MUC16, MUC17, MUC5AC, MYH1, MYH2, NALCN, NAV3, NEB, NFATC4, NPAP1, NRXN1, OBSCN, PAPPA2, PCDH11X, PCDH15, PKHD1, PKHD1L1, PLXNA4, PRDM9, PTPRD, PXDNL, RELN, RIMS2, RP1L1, RYR1, RYR2, RYR3, SI, SPHKAP, SPTA1, SYNE1, SYNE2, TNR, TP53, TPTE, TTN, USH2A, VCAN, XIRP2, ZFHX4, ZIM2, ZNF253, ZNF536, ZNF804A

Column: srep12566-s4.xlsx-lung-Gene_2
Caption: Supplementary Information
Genes (85): ABCA13, ADAMTS12, ADGRB3, ADGRG4, ADGRL3, AHNAK, AHNAK2, ANK2, APOB, ASPM, BRINP3, CACNA1E, CDH10, CDH9, CNTNAP2, CNTNAP5, COL11A1, COL22A1, CSMD1, CSMD2, CSMD3, CUBN, DMD, DNAH11, DNAH5, DNAH7, DNAH8, DNAH9, DST, EGFR, ERICH3, FAT1, FAT3, FAT4, FBN2, FLG, FLG2, FMN2, HCN1, HERC2, HMCN1, HRNR, KEAP1, KMT2C, KRAS, LAMA2, LRP1B, MUC17, MYH1, MYH2, NALCN, NAV3, NEB, NFATC4, NPAP1, NRXN1, PAPPA2, PCDH15, PKHD1, PKHD1L1, PLXNA4, PRDM9, PTPRD, PXDNL, RELN, RIMS2, RP1L1, RYR1, RYR2, RYR3, SI, SPHKAP, SPTA1, SYNE1, SYNE2, TNR, TPTE, USH2A, VCAN, XIRP2, ZFHX4, ZIM2, ZNF253, ZNF536, ZNF804A

Column: srep12566-s4.xlsx-endometrium-Gene_1
Caption: Supplementary Information
Genes (102): ABCA13, ADGRG4, ADGRV1, AHNAK, AHNAK2, AKAP9, ANK3, APC, APOB, ARHGAP35, ARID5B, ASPM, ATM, BCOR, BIRC6, BLTP1, BRCA2, CACNA1E, CEP290, CHD4, CNTNAP5, CSMD1, CSMD2, CSMD3, CTNNB1, DMD, DMXL1, DNAH10, DNAH11, DNAH2, DNAH3, DNAH5, DNAH7, DNAH8, DNAH9, DSCAM, DST, DYNC1H1, EP400, FAT1, FAT2, FAT3, FAT4, FCGBP, FLG, FLNA, HECTD4, HERC1, HERC2, HMCN1, HUWE1, KALRN, KMT2C, LAMA2, LCTL, LRP2, LRRK2, LYST, MACF1, MDN1, MED12, MGAM, MKI67, MTOR, MUC16, MUC17, MUC4, MUC5AC, MUC5B, MYCBP2, NBEA, NEB, NFATC4, OBSCN, PCDH15, PIK3R1, PIKFYVE, PRKDC, PTEN, RBP2, RGPD3, RYR1, RYR2, RYR3, SACS, SI, SPTA1, SPTBN5, SVEP1, SYNE1, TAF1, TENM1, TG, TP53, TRRAP, UBR4, USH2A, UTRN, XIRP2, ZAN, ZFHX3, ZFHX4

Column: srep12566-s4.xlsx-endometrium-Gene_2
Caption: Supplementary Information
Genes (106): ABCA13, ADGRG4, ADGRV1, AHNAK, AHNAK2, AKAP9, ANK3, APC, APOB, ARHGAP35, ASPM, ATM, BCOR, BIRC6, BLTP1, BRCA2, CACNA1E, CEP290, CNTNAP5, CSMD1, CSMD2, CSMD3, CTCF, CTNNB1, DMD, DMXL1, DNAH10, DNAH11, DNAH2, DNAH3, DNAH5, DNAH7, DNAH8, DNAH9, DSCAM, DST, DYNC1H1, EP400, FAT1, FAT2, FAT3, FAT4, FBXW7, FCGBP, FLG, FLNA, HECTD4, HERC1, HERC2, HMCN1, HUWE1, KALRN, KDM5A, KMT2C, KRAS, LAMA2, LCTL, LRP1, LRP1B, LRRK2, LYST, MACF1, MDN1, MED12, MGAM, MKI67, MTOR, MUC17, MUC5AC, MUC5B, MYCBP2, NBEA, NEB, NFATC4, OBSCN, PCDH15, PIK3CA, PIK3R1, PIKFYVE, PPP2R1A, PRKDC, PTEN, RBP2, RGPD3, RYR1, RYR2, RYR3, SACS, SI, SPTA1, SPTBN5, SVEP1, SYNE1, TAF1, TENM1, TG, TP53, TRRAP, TTN, UBR4, USH2A, UTRN, XIRP2, ZAN, ZFHX3, ZFHX4

Column: srep12566-s4.xlsx-haematopoietic-Gene_1
Caption: Supplementary Information
Genes (5): BCL2, NPM1, RUNX1, TP53, WT1

Column: srep12566-s4.xlsx-haematopoietic-Gene_2
Caption: Supplementary Information
Genes (8): BCL2, CREBBP, DNMT3A, EZH2, FLT3, SF3B1, TP53, WT1

Column: srep12566-s4.xlsx-skin-Gene_1
Caption: Supplementary Information
Genes (183): ABCA12, ABCA4, ABCB5, ABCC9, ADAM18, ADAM7, ADAMDEC1, ADAMTS20, ADCY8, ADGRB3, ANK2, ANK3, APOB, ASTN1, ASTN2, ATP13A4, BRAF, BRINP3, C3, C6, CACNG3, CARD11, CATSPERB, CD163, CD163L1, CDH18, CDH6, CDH9, CFH, CGNL1, CNTN4, CNTNAP2, COL11A1, COL14A1, COL19A1, COL22A1, COL2A1, COL3A1, COL4A5, COL5A1, COL5A2, COL5A3, COL6A3, COL7A1, CR2, CRB1, CSMD2, CSMD3, DCC, DCHS2, DMD, DNAH2, DNAH3, DNAH5, DNAH8, DNAH9, DOCK2, DPYD, DSC1, DSG1, DSG4, DSP, ERBB4, ERICH3, FAT4, FBN2, FBN3, FCGBP, FLG, FLG2, FLNB, FMN2, FREM2, FYB2, GRID2, GRIK2, GRIN2A, GRIN2B, GRM3, GRM7, HECW2, HMCN1, IGSF1, JAKMIP2, KCNH5, KCNH7, KMT2C, LAMA1, LAMA2, LAMB4, LCTL, LRP2, MACF1, MECOM, MLLT3, MORC1, MOV10L1, MUC17, MXRA5, MYH1, MYH2, MYH4, MYH6, MYH8, MYOCD, MYOM2, NALCN, NDST4, NEBL, NLRP13, NLRP8, NPAP1, NRAS, ODAD2, OTOF, PAK5, PCDH15, PCDH18, PDE1C, PEG3, PHLDB2, PKD1L1, PKHD1, PLCB1, PLCB4, PPP1R3A, PREX2, PTPRC, PTPRD, PTPRK, PZP, RAC1, RELN, RFX6, ROS1, RP1, RYR1, SACK1B, SALL1, SCN10A, SCN11A, SCN1A, SCN2A, SCN3A, SI, SIGLEC12, SLC15A2, SLC22A25, SLC9C2, SLCO1B3, SLIT2, SNCAIP, SORCS3, SORL1, SPAG17, SPEN, SPHKAP, SPTBN5, SRGAP3, ST18, STAB2, STK31, SYNE1, TACC2, TDRD1, TDRD5, TENM1, THEMIS, TNC, TNR, TP63, TPTE, TRPM6, TRRAP, TTN, UNC79, USH2A, VCAN, VPS13B, VWF, XDH, ZIM2, ZNF804A

Column: srep12566-s4.xlsx-skin-Gene_2
Caption: Supplementary Information
Genes (183): ABCA12, ABCA4, ABCB5, ABCC9, ADAM18, ADAM29, ADAM7, ADAMDEC1, ADAMTS20, ADCY8, ADGRB3, ADGRG4, ADGRL2, ANK2, ANK3, APOB, ASTN1, ASTN2, ATP13A4, BRAF, BRINP3, C3, C6, CARD11, CATSPERB, CD163, CD163L1, CDH18, CDH6, CDH9, CFH, CGNL1, CNTN4, CNTNAP2, COL11A1, COL14A1, COL19A1, COL22A1, COL2A1, COL3A1, COL4A5, COL5A1, COL5A2, COL5A3, COL6A3, COL7A1, CR2, CRB1, CSMD2, CSMD3, DCC, DCHS2, DMD, DNAH2, DNAH3, DNAH5, DNAH8, DNAH9, DOCK2, DPYD, DSC1, DSG1, DSG3, DSG4, DSP, ERBB4, ERICH3, FAT4, FBN2, FBN3, FCGBP, FLG, FLG2, FLNB, FMN2, FREM2, FYB2, GRID2, GRIK2, GRIN2A, GRIN2B, GRM3, GRM7, HECW2, HMCN1, IGSF1, JAKMIP2, KALRN, KCNH5, KCNH7, KCNT2, KDM5A, LAMA1, LAMA2, LAMB4, LCTL, LOXHD1, LRP1B, MECOM, MLLT3, MORC1, MUC17, MUC4, MYH2, MYH4, MYH6, MYH8, MYOCD, MYOM2, NALCN, NDST4, NEBL, NLRP13, NLRP8, NPAP1, NRAS, OTOF, PAK5, PCDH15, PDE1C, PEG3, PHKA1, PHLDB2, PKD1L1, PKHD1, PLCB1, PLCB4, PPP1R3A, PREX2, PTPRC, PTPRD, PTPRK, PZP, RELN, RFX6, ROS1, RP1, RYR1, SACK1B, SALL1, SCN10A, SCN11A, SCN1A, SCN2A, SCN3A, SI, SIGLEC12, SLC15A2, SLC22A25, SLC9C2, SLCO1B3, SLIT2, SNCAIP, SORCS3, SORL1, SPAG17, SPEN, SPHKAP, SPTBN5, SRGAP3, ST18, STAB2, STK31, SYNE1, TACC2, TDRD1, TDRD5, TENM1, THEMIS, TNC, TNR, TP63, TPTE, TRPM6, TRRAP, UNC79, USH2A, VCAN, VPS13B, VWF, XDH, ZIM2, ZNF804A

Column: srep12566-s4.xlsx-kidney-Gene_2
Caption: Supplementary Information
Genes (5): AHNAK, BAP1, MTOR, RYR1, VHL

Column: srep12566-s4.xlsx-urinary-Gene_1
Caption: Supplementary Information
Genes (5): ANKHD1-EIF4EBP3, KRTAP4-9, LYST, MUC16, MUC5AC

Column: srep12566-s4.xlsx-urinary-Gene_2
Caption: Supplementary Information
Genes (6): ANKHD1, FAT1, FLG, MUC5B, TP53, TTN

Column: srep12566-s4.xlsx-central-Gene_1
Caption: Supplementary Information
Genes (5): CHEK2, FKBP9, RB1, SLC25A13, ZNF429

Column: srep12566-s4.xlsx-central-Gene_2
Caption: Supplementary Information
Genes (8): CHEK2, CTNNB1, FKBP9, HIF1A, IDH1, IRS4, SLC25A13, ZNF429
